Source: Rummagene, which extracts columns of genes from supplementary tables. Genes are given as human symbols even where the study used another organism, and not in the table's order.

Genes (900): AAMP, AARS1, AASDHPPT, ABAT, ABCB7, ABCC10, ABCD3, ABCF1, ABCG1, ABHD17C, ABHD4, ABL2, ABRAXAS2, ACTB, ACTR1A, ACTR3C, ACVR2B, ADAM20, ADNP, ADPGK, AFF4, AGO2, AGO3, AGPAT1, AGPAT5, AHCTF1, AHCYL1, AHNAK, AHRR, AJUBA, AK2, AKAP12, AKAP9, ALDOA, ALG10B, ALKBH5, ALPI, AMD1, AMDHD2, AMMECR1L, AMOTL2, ANAPC2, ANKEF1, ANKRD12, ANKRD28, AP5B1, API5, APOL2, AR, ARF1, ARFGAP2, ARHGAP11A, ARHGAP12, ARHGAP21, ARHGAP32, ARHGDIA, ARHGEF5, ARID4B, ARK2N, ARMCX5, ARPC4, ARPP19, ARRDC4, ARSG, ASF1B, ASNS, ASPH, ASPM, ATAD1, ATF2, ATF6B, ATG2B, ATG9A, ATP11B, ATP5F1B, ATP5IF1, ATP6V0E1, ATP6V1B2, ATXN1L, AUH, AUTS2, AVL9, AZIN1, B3GNT2, B4GALT1, B4GALT5, BAG4, BAZ1B, BAZ2A, BBS10, BCL11B, BCL2L11, BDNF, BECN1, BPNT2, BRAF, BRD2, BRD3, BRD4, BRF2, BRI3BP, BRMS1L, BRPF1, BTAF1, BZW1, C11orf58, C19orf12, C21orf91, C5orf24, C6orf120, CAB39, CALU, CANX, CAPNS1, CAV1, CBFB, CBL, CBX2, CBX3, CBX5, CCDC117, CCDC127, CCDC50, CCDC6, CCDC93, CCNB1, CCND1, CCNE2, CCNI, CCNT1, CCT3, CD164, CD274, CDAN1, CDC27, CDC37L1, CDH1, CDK19, CDK2AP2, CDK4, CELF1, CENPL, CEP295, CEP97, CEPT1, CHD2, CHD4, CHMP2B, CHPF2, CHRNA5, CHTOP, CHURC1-FNTB, CLCN3, CLDN12, CLIC4, CLOCK, CMTR1, CNIH1, CNNM2, CNOT2, CNOT6, COA7, COG8, COMMD8, COPS2, COX15, COX7C, CPEB2, CR1, CRAMP1, CREB3L2, CRKL, CS, CSDE1, CSNK1A1, CSNK2A1, CTDSP1, CTDSPL, CYB5D2, DAP, DBI, DDIT4, DDX3X, DGAT1, DGKE, DHX30, DHX40, DIAPH1, DMD, DMKN, DMWD, DNAH3, DNAJC13, DNAL1, DNM1L, DOCK1, DORIP1, DPY19L1, DSP, DTWD1, DTYMK, DYNC1H1, DYRK1A, DYRK2, E2F8, EAF1, ECPAS, EEF1G, EEF2, EFNA1, EFR3A, EGR1, EI24, EIF1, EIF2AK2, EIF2B1, EIF3A, EIF3H, EIF4A1, EIF4A2, EIF4A3, EIF4E2, EIF5A, ELAC2, ELAVL1, ELK3, ELK4, EMC3, ENC1, EPDR1, EPHA4, EPRS1, ERC1, ERG28, ERICH1, ERO1A, ERP44, ETNK1, EXOC8, EXOG, EZR, FAM110B, FAM111A, FAM13B, FAT2, FBRSL1, FBXL2, FBXO11, FBXO28, FBXO32, FBXO45, FECH, FEN1, FER, FGF2, FHIP2A, FKBP15, FKBP1A, FKBP4, FKBPL, FNDC3B, FNIP1, FOS, FOSB, FOXK2, FOXN2, FOXN3, FOXO1, FOXP1, FOXRED2, FPGS, FRMD6, FUT8, FYRD1, G2E3, G3BP1, GAPVD1, GAS1, GATA6, GBF1, GBP4, GCC1, GEMIN7, GFM1, GGA3, GIGYF1, GLO1, GLUL, GNA13, GNB1, GNG5, GNL3, GOLGA4, GOLGA7, GOLIM4, GOLPH3, GORASP2, GPAT4, GPBP1L1, GPRIN3, GRN, GSE1, GSPT1, GSR, GSTK1, GTF2A1, GTF2H3, GTF3A, GTF3C4, GTSE1, GUCD1, H2AC13, H2BC17, H3C2, H3C8, H4C11, H4C3, H4C5, HACE1, HADHB, HARS1, HCFC1, HDDC2, HELLS, HIF1A, HIF1AN, HINT1, HIPK2, HLA-A, HLA-C, HMGN5, HNRNPA1, HNRNPK, HNRNPL, HNRNPM, HOXA5, HS2ST1, HSBP1, HSP90AA1, HSPA1A, HSPA1B, HSPA9, HSPH1, HUWE1, HYOU1, IDH2, IDI1, IGF1R, ILF2, IMPDH2, INSIG1, IPO4, IQGAP1, IRF4, IRS4, ITGA5, ITGA8, ITGB1, ITGB8, ITM2B, ITPKB, ITPR1, IZUMO2, JAG1, JCAD, JRK, KAT2A, KCTD13, KCTD20, KDELR2, KDM3B, KHNYN, KIAA0040, KIAA1217, KIAA1671, KIF2A, KIF5B, KIF5C, KLF6, KLHL15, KLHL23, KLHL24, KLHL28, KMT2D, KNTC1, KPNA4, KPNA6, KPNB1, KRAS, KYNU, LAMP2, LANCL1, LAPTM4A, LAPTM4B, LARP1, LARP4, LARS1, LATS1, LATS2, LENG8, LGR4, LGR5, LHFPL2, LIMS1, LLGL1, LPP, LRP6, LRRC1, LRRC3, LRRC58, LSM11, LTAP1, LUZP1, LYPLA1, LYRM2, MAGED1, MAGT1, MAL2, MAP3K13, MAP3K2, MAPK1, MAPK1IP1L, MARF1, MASTL, MBD6, MBNL1, MBNL2, MCFD2, MCL1, MCM4, MCRIP2, MDH1, MED13, MED21, MEGF9, MGAT5, MIER3, MIF, MINDY3, MKKS, MLXIP, MOB1B, MON2, MPV17L2, MRTFA, MRTFB, MSH2, MSH6, MSL3, MTA2, MTCH1, MTF2, MTHFD1, MTMR9, MTPN, MTUS1, MUC5B, MVD, MYBBP1A, MYC, MYCBP2, MYH9, MYLIP, MYO10, MYO19, NAA11, NAA30, NACA, NASP, NBN, NCAPH, NCOA7, NCS1, NDUFS2, NECAP1, NEFL, NEO1, NETO2, NFAT5, NFATC3, NFE2L1, NFIA, NFIC, NFYC, NHSL2, NIN, NIPBL, NKRF, NLGN1, NLRP2, NOAZFP, NOTCH2, NPRL3, NR1D2, NR3C1, NRAS, NSA2, NSF, NTN4, NUAK2, NUB1, NUDT5, NUFIP2, NUP62, OPN3, OR5P2, OSBPL8, OTUD4, OTUD5, OXR1, P4HB, PA2G4, PACS1, PAG1, PAK1, PANK3, PARS2, PAX9, PCBP1, PCBP2, PCGF5, PCK2, PCLAF, PCMT1, PCMTD1, PCNA, PCNX3, PCNX4, PCSK6, PCYOX1, PDCD4, PDCD6, PDE12, PDE3A, PDE4D, PDE7A, PDE8A, PDGFC, PDIK1L, PDLIM1, PDPR, PDS5A, PDS5B, PEAK1, PERP, PEX12, PFN1, PFN2, PGRMC2, PHF12, PHF14, PHF6, PHIP, PHLDB2, PIGC, PIP5K1C, PKD2, PKM, PLAG1, PLAGL2, PLCB4, PLEKHA1, PLEKHG5, PLOD2, PLXNB1, PNISR, POGK, POGLUT3, POLH, POLR1B, POLR2D, POLR2M, POLR3G, POP7, PPP1CC, PPP1R12A, PPP1R16A, PPP2CA, PPP2R2D, PPP2R5C, PPP4R3A, PPP6C, PPRC1, PPTC7, PRCC, PRDM1, PREB, PRKAR1A, PRLR, PRMT2IP, PROX1, PRR14L, PRRC1, PRRG1, PRRG4, PSEN1, PSMA2, PSMC4, PSMD13, PSMD7, PTEN, PTMS, PTP4A2, PTPN1, PTPN11, PTPN12, PTPN4, PTPN9, PTPRJ, PTTG1IP, PUM1, PURB, QPCTL, R3HDM2, RAB21, RAB22A, RAB5B, RABGAP1, RAC1, RACK1, RAD17, RAI2, RALGDS, RAN, RANBP9, RAPGEF2, RASSF5, RAVER2, RBM12B, RBM19, RBM34, RBM8A, RBMS1, RBPJ, RC3H2, RCN2, RDH11, RDX, REV3L, RHOB, RIC1, RIC8B, RIF1, RIMOC1, RNF103, RNF126, RNF139, RNF146, RNF217, RNF38, RNF41, RNMT, RO60, ROBO2, ROCK2, RPA1, RPAP2, RPF1, RPIA, RPL17, RPL23, RPLP0, RPLP1, RPS18, RPS23, RPUSD4, RTN4, S100A11, SACK1A, SACS, SAFB, SAMD9, SBDS, SCAP, SCYL3, SEC11A, SEC31A, SELENOT, SENP1, SERAC1, SERBP1, SERGEF, SERINC1, SERINC3, SERP1, SERPINH1, SERTAD2, SERTAD4, SESN2, SFPQ, SFSWAP, SFXN1, SFXN2, SGK3, SH3D19, SHISA2, SHMT2, SHOC2, SKIC2, SLC15A4, SLC16A1, SLC16A7, SLC1A4, SLC20A1, SLC25A36, SLC25A40, SLC29A1, SLC2A3, SLC31A1, SLC35B3, SLC39A8, SLC50A1, SLC5A3, SLC6A6, SLC7A1, SLC9A6, SLIT2, SMAD4, SMAD7, SMARCD1, SMARCD2, SMG1, SMIM14, SNRPD3, SNTB2, SNU13, SNX13, SNX16, SOBP, SOCS6, SOD2, SORL1, SPAG1, SPATA33, SPRED1, SRCAP, SREK1IP1, SRPRA, SRSF10, SRSF11, SRSF9, SSH1, ST13, STAT2, STC2, STIP1, STK33, STK35, STK4, STK40, STT3A, STYX, SUCO, SUPT16H, SURF6, TAF4, TAPBP, TBC1D16, TBC1D2B, TBCEL, TCF12, TCF20, TCF7L2, TDRD7, TENT5A, TES, TET1, TET2, TET3, TEX10, THOC2, THOC5, TIMELESS, TIMM8B, TJP1, TM9SF3, TMED10, TMED8, TMEM108, TMEM127, TMEM14A, TMEM165, TMEM168, TMEM170A, TMEM184C, TMEM245, TMEM41B, TMEM43, TMEM97, TMEM98, TNFRSF10B, TNPO1, TNPO3, TNRC18, TNRC6A, TNRC6B, TOMM20, TOX4, TP53, TP53INP1, TPM3, TPRG1L, TRAF4, TRAM1, TRAPPC10, TRIB1, TRIM28, TRIM33, TRIM37, TRIT1, TRNT1, TRO, TROAP, TRPM7, TRPS1, TSN, TSNAX, TSPAN12, TSPAN6, TSR1, TTC3, TTC6, TTF2, TTL, TUBB1, TUT1, TXNIP, U2AF1, UBE2Z, UBP1, UBXN7, UCHL3, UHMK1, ULK1, UMPS, UNC119, UNC13B, UQCRC1, USO1, USP1, USP19, USP22, USP8, USP9X, VAMP2, VANGL2, VAPB, VASP, VCF1, VCP, VPS26A, VPS37A, VTA1, VTI1A, WBP2, WDCP, WDR53, WDR5B, WDR75, WEE1, WNK1, XYLT2, YAP1, YBX3, YIPF4, YKT6, YOD1, YTHDF3, YWHAG, ZBED6, ZBTB1, ZBTB21, ZBTB34, ZC3H11A, ZC3H18, ZC3H4, ZC3HAV1, ZDHHC14, ZFAT, ZFHX4, ZFP36L1, ZFP36L2, ZIK1, ZNF121, ZNF197, ZNF207, ZNF217, ZNF281, ZNF397, ZNF451, ZNF460, ZNF574, ZNF652, ZNF703, ZNF711, ZNF74, ZNF770, ZNF780A, ZNF780B, ZRANB1
Column: oncotarget-08-96154-s004.xls-Targets-HG-IEN_vs_LG-IEN-Unnamed_8
Caption: were related to ‘microRNAs in cancer’, ‘proteoglycans in cancer’, ‘hepatitis B’ and ‘cell cycle’ (**Supplementary Table 4**)

Genes (2340): ABCA2, ABCC10, ABCC5, ABCC8, ABCF1, ABCF2, ABHD18, ABI1, ABL1, ABL2, ABT1, ACAD8, ACAD9, ACBD5, ACE, ACER2, ACLY, ACOX1, ACSL1, ACTA2, ACTB, ACTG1, ACTL6A, ACTR3, ACVR1B, ACVR1C, ACVR2B, ADAM10, ADAM12, ADAM9, ADAMTS1, ADAMTS12, ADAMTS5, ADAT1, ADCY9, ADIPOR2, ADNP, ADPGK, ADRB2, ADRM1, AEN, AFAP1L1, AFF4, AGAP1, AGAP3, AGL, AGO1, AGO2, AGO3, AGO4, AHNAK, AIDA, AK2, AKAP17A, AKAP8, AKIRIN1, AKR1A1, ALAS1, ALCAM, ALDH1L2, ALDH7A1, ALDOA, ALG3, ALG8, ALOX5, AMD1, AMMECR1L, AMOT, AMPD2, ANAPC13, ANAPC5, ANGEL2, ANGPTL2, ANKFY1, ANKHD1-EIF4EBP3, ANKMY2, ANKRA2, ANKRD13A, ANKRD13B, ANKRD17, ANKRD46, ANKRD49, ANKRD52, ANKRD9, ANLN, ANO2, ANO6, ANP32A, ANP32E, ANPEP, AOC2, AP1B1, AP1M1, AP2A1, AP2S1, AP3M1, AP3S2, AP5M1, APAF1, APBA2, APH1A, API5, APLN, APP, AREL1, ARF4, ARF6, ARFGEF1, ARG2, ARHGAP1, ARHGAP18, ARHGAP23, ARHGAP27, ARHGAP28, ARHGDIA, ARHGEF15, ARHGEF17, ARHGEF2, ARHGEF40, ARHGEF7, ARID1A, ARID1B, ARID3A, ARID3B, ARID5B, ARIH1, ARK2C, ARL2BP, ARL4D, ARL5B, ARL6IP6, ARL8A, ARNT2, ARPC2, ARPP19, ARRB1, ARRDC3, ARSK, ASAP1, ASB13, ASB6, ASCC2, ASCC3, ASF1B, ASH1L, ASPH, ASPM, ASTE1, ATF2, ATF4, ATF6B, ATG12, ATG16L1, ATG4C, ATG9A, ATP11C, ATP13A3, ATP2A2, ATP2B1, ATP2C1, ATP5F1B, ATP5PO, ATP6V1B2, ATP6V1C1, ATP6V1F, ATP6V1G1, ATP7B, ATP8B3, ATPAF1, ATXN1L, ATXN2L, ATXN7L3B, AURKA, AURKB, AVL9, AXIN1, B3GALNT1, B3GNT5, B4GALNT3, B4GALT1, B4GALT3, B4GALT5, B4GALT6, BACH1, BAHD1, BAZ1A, BAZ1B, BAZ2A, BAZ2B, BBX, BCAP29, BCAT1, BCCIP, BCL2, BCL2L11, BCL9, BCL9L, BCOR, BDKRB2, BICC1, BICD2, BID, BIRC2, BIRC3, BIRC6, BLM, BLOC1S1, BLOC1S4, BLTP3A, BLVRB, BMP2, BMP4, BMP5, BMP6, BMPR1B, BMPR2, BNIP3L, BOP1, BORCS8, BPTF, BRAF, BRD10, BRD3, BRD4, BRMS1L, BRWD1, BRWD3, BSDC1, BTBD1, BTBD3, BTBD7, BTG2, BTG3, BTN2A1, BTRC, BUD13, BZW2, C1GALT1, C1orf21, C1orf226, C2CD4A, C3orf38, C3orf52, C6orf120, C6orf136, C8orf58, C9orf40, CAB39, CABIN1, CABLES1, CAD, CALD1, CALM1, CALM3, CALR, CALU, CAMK2D, CAMSAP1, CAND2, CANT1, CAP2, CAPRIN1, CAPRIN2, CARHSP1, CARM1, CASP3, CASP6, CASP8, CASP8AP2, CASP9, CAV1, CBL, CBLL1, CBX2, CBX5, CCDC15, CCDC28B, CCDC50, CCDC51, CCDC71L, CCER2, CCL7, CCNA2, CCNB2, CCND1, CCND2, CCNE2, CCNF, CCNG1, CCNJ, CCNJL, CCNY, CCR5, CCR7, CCSER1, CCT3, CCT8, CD164, CD200R1, CD276, CD2AP, CD46, CD55, CD74, CD80, CD81, CD83, CDC23, CDC25A, CDC25B, CDC27, CDC34, CDC42EP2, CDC42EP4, CDC42SE1, CDC7, CDCA4, CDCA7L, CDCA8, CDH11, CDH26, CDH5, CDIN1, CDIP1, CDK12, CDK13, CDK16, CDK2, CDK4, CDK6, CDK9, CDKN1A, CDT1, CDV3, CELSR3, CEMIP, CEMIP2, CENPK, CEP120, CEP170B, CEP290, CEP44, CEP68, CERCAM, CERK, CERS2, CFL2, CHAC1, CHD1, CHD3, CHD5, CHD7, CHD9, CHERP, CHKA, CHPF2, CHRND, CHST3, CHST9, CHTF18, CHTF8, CHUK, CIAO2A, CKAP2L, CKAP4, CLCF1, CLDN12, CLDND1, CLIC4, CLINT1, CLN6, CLN8, CLPB, CLPTM1, CLUH, CMAS, CMIP, CMKLR1, CNBP, CNIH1, CNKSR3, CNNM3, CNNM4, CNOT1, CNOT4, CNOT6, CNOT7, CNOT9, CNTRL, COA7, COIL, COL15A1, COL18A1, COL1A1, COL1A2, COL27A1, COL3A1, COL4A1, COL4A2, COPA, COPB2, COPG1, COPS3, COPS6, COPZ1, COQ10B, COQ9, CORO1C, COTL1, COX10, COX14, COX8A, CPD, CPEB4, CPS1, CPSF1, CPSF7, CRAMP1, CREB3L2, CREBBP, CRK, CRKL, CRNKL1, CRTAP, CRY2, CRYBG3, CS, CSDE1, CSK, CSNK1A1, CSNK1G3, CSNK2A1, CSRNP2, CTDP1, CTDSPL2, CTNNA1, CTPS1, CTPS2, CTSA, CTSB, CTSC, CTSZ, CUEDC2, CUL1, CUL2, CUX1, CXXC5, CYC1, CYP1B1, CYP2R1, CYRIB, CYTH1, DAG1, DAXX, DBF4, DCAF15, DCAF7, DCP2, DCPH1, DCUN1D2, DDB1, DDHD1, DDOST, DDX17, DDX18, DDX3X, DDX6, DEDD, DEGS1, DENND5A, DENND6A, DGCR2, DHPS, DHTKD1, DHX30, DHX33, DHX57, DHX9, DIABLO, DICER1, DIDO1, DIP2B, DIPK1B, DLAT, DLC1, DLGAP4, DMKN, DNA2, DNAAF9, DNAH1, DNAJA2, DNAJB11, DNAJC13, DNAJC27, DNAJC6, DNASE1, DNMT1, DOCK4, DOCK7, DOK3, DOLK, DONSON, DORIP1, DOT1L, DPF2, DPH2, DPH3, DPH5, DPYSL5, DRG2, DROSHA, DSC3, DSEL, DSG2, DSP, DST, DUSP1, DUSP10, DUSP18, DUSP2, DUSP22, DUSP3, DUSP4, DUSP5, DUSP6, DUSP7, DYNC1H1, DYNC1LI2, DYNC2H1, DYRK2, DZIP1, E2F1, E2F2, E2F3, E2F4, E2F5, E2F6, ECE1, ECE2, ECHDC1, EDEM2, EDEM3, EDN1, EEA1, EEF2, EFNA1, EFTUD2, EGFR, EGLN2, EGR1, EHD1, EHD4, EHMT1, EIF1, EIF1AD, EIF2A, EIF2AK1, EIF2AK4, EIF2S3, EIF3C, EIF3D, EIF3K, EIF4E2, EIF4EBP1, EIF4EBP2, EIF4ENIF1, EIF4G1, ELAVL1, ELF4, ELK3, ELK4, ELL2, EMC1, EMC4, EMP1, ENC1, ENO1, EOGT, EP300, EP400, EPB41, EPC1, EPG5, EPHA2, EPHA4, EPHA7, ERC1, ERCC6, ERF, ERGIC1, ERGIC2, ERGIC3, ERLIN1, ERN1, ERO1A, ESPL1, ESRP1, ETF1, ETS2, ETV3, EXO1, EXOC4, EXPH5, EXTL3, EZH2, EZR, F2R, FAABTP, FADD, FADS3, FAM120A, FAM13A, FAM13C, FAM171A2, FAM217B, FAM222B, FAM43A, FANCM, FAR1, FARP2, FARSA, FAS, FASTKD4, FAT1, FAT3, FBL, FBN1, FBXL14, FBXL16, FBXL19, FBXL5, FBXL6, FBXL7, FBXO11, FBXO17, FBXO22, FBXO3, FBXO45, FBXO6, FBXO8, FBXW11, FBXW2, FBXW5, FCHO2, FGD6, FGFR1, FHDC1, FHIP1A, FHIP2A, FIGN, FKBP1A, FKBP3, FKBP8, FKTN, FLCN, FLII, FLNA, FLRT2, FMC1-LUC7L2, FMNL3, FN1, FNBP4, FNDC3A, FNDC3B, FNIP1, FNIP2, FOS, FOSL1, FOXA1, FOXF2, FOXJ3, FOXK1, FOXK2, FOXM1, FOXN2, FOXO1, FOXP1, FOXP2, FOXRED1, FRMD4A, FRS2, FSCN1, FSTL1, FUCA1, FYN, FYRD1, FZD2, FZD3, G2E3, G3BP1, G6PD, GABPB1, GADD45GIP1, GALC, GALNT1, GALNT2, GAN, GAREM1, GARRE1, GATA6, GATAD2A, GATM, GBE1, GBF1, GCN1, GCNT2, GDAP2, GDE1, GDF11, GDI1, GEMIN4, GFM2, GFOD2, GGA2, GGA3, GGNBP2, GGPS1, GIGYF1, GINS4, GIT2, GJC1, GLB1, GLCCI1, GLI2, GLMN, GLRX3, GLRX5, GLS, GLUL, GMFB, GMNN, GNB1, GNG5, GNPTAB, GNS, GOLGA3, GOLGA4, GOLT1B, GORASP2, GP5, GPATCH8, GPCPD1, GPD2, GPHN, GPM6B, GPN1, GPN2, GPR137C, GPR157, GPR161, GPR45, GPR63, GPR75-ASB3, GPR85, GPRC5A, GPRIN3, GPSM2, GRAMD1A, GREB1L, GRK2, GRK6, GRPEL1, GRPEL2, GSN, GSPT1, GSTO1, GTF2B, GTF2I, GTF3C1, GTF3C2, GTF3C5, GTPBP4, GXYLT1, H1-0, H1-10, H1-3, H2AC6, H2AX, H2AZ2, H2BC12L, H2BC13, H2BC18, H2BC21, H3-3B, H4C1, H4C11, H4C12, H4C13, H4C14, H4C15, H4C16, H4C2, H4C3, H4C4, H4C5, H4C8, H4C9, H6PD, HACD2, HAND1, HAPSTR1, HAS2, HBP1, HCFC2, HCN2, HDAC2, HDAC3, HDAC5, HDLBP, HDX, HEATR3, HECTD1, HELLS, HERC1, HIC1, HIC2, HIF1AN, HIF3A, HIPK2, HIPK3, HIVEP2, HLA-DPA1, HMGA1, HMGA2, HMGCS1, HMGN2, HMGXB3, HMGXB4, HMOX2, HNRNPA0, HNRNPF, HNRNPL, HNRNPM, HNRNPU, HNRNPUL1, HOMER2, HOOK1, HOXA1, HOXA6, HOXA9, HOXB4, HOXC4, HOXC5, HOXC6, HOXC8, HOXD10, HOXD11, HPS3, HRAS, HS2ST1, HS6ST3, HSBP1, HSBP1L1, HSF2, HSP90B1, HSPA14, HSPA8, HSPG2, HSPH1, HTT, HUWE1, IARS1, ICMT, ICOSLG, ID1, IDE, IDH1, IDH2, IFI16, IFI44L, IFITM10, IFNLR1, IFT122, IFT56, IFT57, IGDCC3, IGDCC4, IGF1R, IGF2, IGF2BP1, IGF2BP2, IGF2BP3, IGSF3, IKZF2, IL18, IL6, IL6R, ILKAP, IMMT, IMP4, INF2, INHBC, INIP, INO80D, INPP5A, INPP5F, INPPL1, INS-IGF2, INSR, INTS1, INTS12, INTS14, INTS6L, INTU, IPO4, IPO7, IRAK2, IRF3, IRF4, IRGQ, IRS2, IST1, ITGAV, ITM2B, ITM2C, ITPR2, ITPR3, ITPRID2, ITSN2, IVD, JAGN1, JAK1, JAM3, JAZF1, JMJD1C, JMJD4, JMY, JPH3, JPH4, JPT1, JUNB, JUP, KANK3, KARS1, KAT2A, KAT5, KAT6A, KATNAL1, KAZN, KCNC4, KCNH2, KCNJ2, KCNN4, KCTD1, KCTD12, KCTD3, KCTD5, KDELR1, KDM2A, KDM2B, KDM3B, KDM5C, KDM6A, KDM6B, KHSRP, KIAA1549, KIAA1671, KIF1C, KIF2A, KIF5C, KIFAP3, KIRREL1, KLF10, KLF11, KLF7, KLHDC3, KLHDC8B, KLHL12, KLHL24, KLHL42, KMT2A, KMT2B, KMT2D, KMT2E, KMT5B, KMT5C, KPNA1, KPNA2, KPNA5, KPNA6, KRAS, KREMEN1, KRTAP19-1, LAMC1, LAMC3, LANCL1, LARP1, LASP1, LATS1, LBR, LCLAT1, LCOR, LDB1, LDB2, LDLRAD3, LEFTY1, LEFTY2, LEMD3, LEPROT, LEPROTL1, LFNG, LGR4, LHFPL2, LHFPL6, LHX1, LIFR, LILRB4, LIMD1, LIN28B, LIN54, LIN7C, LIPH, LIPT2, LIX1L, LLGL1, LMBR1L, LMNA, LMNB1, LNPK, LONP2, LPAR1, LPGAT1, LPIN1, LRBA, LRCH2, LRCH3, LRCH4, LRGUK, LRIG2, LRIG3, LRP1, LRRC20, LRRC41, LRRC42, LRRC47, LRRC59, LRRC8A, LSM8, LTA4H, LTAP1, LUC7L, LUC7L2, LYL1, LYPD3, LYPLA2, LZTS3, MACC1, MACF1, MACIR, MACROH2A2, MAD2L1, MAFB, MAGEB1, MAGI2, MAML1, MAML3, MANEAL, MAP1B, MAP2K4, MAP3K1, MAP3K2, MAP3K3, MAP3K7, MAP4, MAP4K3, MAPK1, MAPK11, MAPK6, MAPK8, MAPKAP1, MAPKAPK5, MAPKBP1, MAPRE1, MAPRE3, MARCHF7, MARCKS, MARCKSL1, MARK2, MARK3, MARS2, MAST1, MAST4, MATN2, MAVS, MAX, MAZ, MBD4, MBD6, MBNL2, MBOAT2, MBTPS1, MBTPS2, MCAT, MCM3, MCM3AP, MCM6, MCRIP2, MDM2, MDM4, MEAF6, MEAK7, MED11, MED12, MED13, MED13L, MED14, MED19, MED21, MED28, MED6, MED8, MEF2D, MELK, MELTF, MEN1, MEPCE, MET, METTL6, MEX3D, MFHAS1, MFSD12, MGA, MGAT1, MGAT4A, MIB1, MICAL2, MICB, MICU1, MID1, MIDN, MIEF1, MKI67, MKLN1, MLEC, MLH1, MLLT10, MLXIP, MMADHC, MMP14, MMRN1, MMS22L, MOB1A, MOB1B, MOB3A, MON1B, MON2, MPHOSPH6, MPL, MPZL3, MRGBP, MRPL15, MRPL17, MRPS2, MRPS9, MRS2, MSANTD2, MSH6, MSL2, MSN, MT-ATP6, MT-ATP8, MT-CO1, MT-CO2, MT-CO3, MT-ND1, MT-ND2, MT-ND5, MTCL1, MTCL2, MTDH, MTF2, MTFR1L, MTHFD1, MTHFD2, MTMR12, MTMR14, MTMR6, MTMR9, MTPN, MTR, MTRF1, MTUS1, MTUS2, MTX3, MUC16, MVK, MYBL2, MYC, MYCBP, MYCBP2, MYCN, MYDGF, MYH15, MYH9, MYLK3, MYO1E, MYO1F, MYO5A, MYO5B, MYO5C, MYO9A, MYO9B, MYOF, NAA15, NAA20, NAA30, NAA35, NADK, NAGA, NANS, NAP1L1, NARF, NARS1, NAV1, NAV2, NBEAL2, NBPF1, NCAPD2, NCBP1, NCKAP5L, NCOA3, NCOA6, NCOR1, NCOR2, NDC1, NDOR1, NDRG3, NDST2, NDUFA3, NDUFAF3, NDUFAF7, NDUFS2, NDUFV3, NECAB3, NEDD4L, NEK3, NEK7, NEK9, NEMP1, NEU3, NF2, NFAT5, NFATC2IP, NFATC3, NFE2L1, NFE2L3, NFIA, NGRN, NHERF1, NHLRC3, NHSL3, NIBAN2, NID2, NIPA1, NIPA2, NIPBL, NKAPD1, NKIRAS2, NKTR, NLGN2, NLK, NMD3, NME4, NME6, NMNAT1, NMT1, NNT, NOC3L, NOD1, NOL4L, NOLC1, NOP10, NOP16, NOTCH4, NPAT, NPC1, NPEPPS, NPLOC4, NPR1, NPTX1, NR1I2, NR2C2, NR2F2, NR4A1, NR4A2, NR6A1, NRARP, NRAS, NRBF2, NRP1, NSD3, NSRP1, NT5C2, NTPCR, NUAK1, NUDT16, NUDT4, NUDT5, NUFIP2, NUMA1, NUP153, NUP155, NUP160, NUP214, NUP43, NUP58, NUP62, NUP98, NWD1, NXF1, OGT, ONECUT2, OR2AG1, ORAI2, ORC1, ORC2, ORMDL2, OS9, OSBP2, OSBPL10, OSGEPL1, OSTC, OSTF1, OTUD7B, OTULIN, OXA1L, OXSR1, P2RX4, P2RX5, P3H1, P4HA2, PA2G4, PAAF1, PABIR1, PACS1, PAFAH1B1, PAFAH1B2, PAG1, PAGR1, PALD1, PAN3, PANK2, PAPOLA, PAPPA, PAQR3, PAQR5, PARD3, PARG, PARP1, PARS2, PARVB, PATL1, PAX3, PAXBP1, PAXX, PBRM1, PBX1, PBX2, PBX3, PCDH1, PCDH18, PCDH7, PCDHAC2, PCGF3, PCIF1, PCM1, PCNA, PCNX2, PCNX3, PCNX4, PCSK6, PCTP, PCYOX1, PCYT2, PDCD4, PDE12, PDE4DIP, PDE7A, PDGFB, PDHX, PDPR, PDS5A, PDZD2, PDZD8, PEBP1, PEDS1-UBE2V1, PEG10, PEX1, PEX11B, PEX13, PEX14, PEX19, PFKFB2, PFKFB3, PFKL, PFN1, PGAP6, PGM2L1, PGPEP1, PGRMC1, PGS1, PHACTR4, PHB2, PHC2, PHF1, PHF10, PHF19, PHF21A, PHF6, PHF8, PHKA1, PHLDA3, PHLDB2, PHLPP1, PHTF2, PI4KB, PIAS1, PIAS4, PICALM, PIEZO1, PIEZO2, PIGM, PIGN, PIGP, PIGT, PIGW, PIK3C2B, PIK3IP1, PIK3R1, PIP4K2C, PITPNM3, PKD1, PKN2, PKN3, PLAG1, PLAGL1, PLAGL2, PLBD2, PLCB3, PLCB4, PLCG1, PLCXD1, PLD3, PLEC, PLEKHA1, PLEKHA8, PLEKHM2, PLEKHO1, PLIN2, PLK2, PLOD1, PLOD2, PLXNA1, PLXNA2, PLXNC1, PLXND1, PM20D2, PMAIP1, PMP22, PMPCB, PNKD, PNMA2, PNP, PNPO, PNRC1, PODXL2, POFUT3, POFUT4, POGK, POLD3, POLL, POLQ, POLR2A, POLR2D, POLR3A, POLR3D, POM121, POM121C, POMT2, PON2, POPDC1, POU2F1, POU3F2, PPIF, PPIG, PPM1H, PPP1CA, PPP1R12A, PPP1R15B, PPP1R18, PPP2CA, PPP2R2A, PPP2R3C, PPP2R5A, PPP2R5D, PPP4C, PRDM1, PRDM2, PRDM4, PRDM5, PRDX6, PREB, PREP, PREX1, PRKAA1, PRKAB2, PRKAG1, PRKAR1B, PRKAR2A, PRKCSH, PRKD2, PRKDC, PRLR, PRMT1, PRMT2IP, PROSER3, PRPF31, PRPF38B, PRPF8, PRR3, PRRC2A, PRRC2B, PRRC2C, PRTG, PSAT1, PSMA2, PSMA4, PSMB2, PSMB3, PSMB7, PSMC4, PSMC6, PSMD11, PSMD14, PSME4, PTCHD1, PTGES2, PTGES3, PTGS2, PTHLH, PTK2, PTP4A1, PTP4A2, PTPN14, PTPN23, PTPN4, PTPN6, PTPRB, PTPRU, PUDP, PUM2, PURA, PUS1, PVR, PWWP2A, PXDN, PXN, PXT1, PYGB, PYGO1, PYGO2, QKI, QNG1, QSER1, RAB11A, RAB11FIP2, RAB13, RAB3GAP2, RAB3IP, RAB40C, RAB4A, RAB5IF, RABEP1, RAC1, RAD21, RAD54B, RAD54L, RAD54L2, RAE1, RALGAPA2, RALY, RANBP2, RAP1GDS1, RAP2C, RAPGEF2, RARG, RASSF8, RAVER1, RAVER2, RB1, RB1CC1, RBBP5, RBBP6, RBBP9, RBFOX2, RBL2, RBM10, RBM11, RBM19, RBM27, RBM28, RBM4B, RBM6, RBMS1, RBMS2, RBMX, RBPJ, RBPMS, RBSN, RC3H2, RCSD1, RDX, REPS1, REST, REV3L, REXO1, RFC5, RFK, RFTN1, RFWD3, RFX7, RGL2, RGMB, RGS16, RGS17, RGS3, RHBDF2, RHNO1, RHOB, RHOBTB2, RHOBTB3, RHOF, RHOG, RIC1, RICTOR, RIIAD1, RIMKLA, RIMOC1, RIOK2, RIOK3, RIOX1, RIPK2, RLF, RLIG1, RNASEH2B, RNF111, RNF145, RNF152, RNF167, RNF20, RNF213, RNF217, RNF25, RNF26, RNF41, RNF43, RNF44, RNF6, RNFT1, RNGTT, RNMT, RO60, ROBO4, ROGDI, RPAP1, RPF1, RPL22L1, RPL30, RPL31, RPL35A, RPL4, RPL9, RPLP1, RPN2, RPRD2, RPS10, RPS13, RPS15A, RPS24, RPS29, RPS3A, RPS4X, RPS6KA2, RPS6KA3, RPS6KA5, RPS6KB2, RPSA, RPSA2, RPUSD3, RRAGA, RREB1, RRM2, RRP1B, RSBN1L, RSPRY1, RTKN, RTL10, RTRAF, RTTN, RUFY3, RUNX1T1, S100PBP, S1PR1, SACS, SALL3, SALL4, SAMD10, SAMD4B, SAMD5, SAMTOR, SARS2, SBF1, SBNO1, SCAF1, SCAF4, SCAMP3, SCARA3, SCD, SCRN1, SCYL1, SEC14L1, SEC16A, SEC24A, SEC24C, SEC31A, SEC63, SECISBP2L, SEL1L, SEL1L3, SELENOT, SEMA4C, SEMA6A, SEMA6B, SENP1, SENP5, SEPTIN11, SEPTIN8, SEPTIN9, SERINC3, SERINC5, SERP1, SERPINA3, SERPINB9, SERPINH1, SERTAD2, SESN1, SESN2, SESTD1, SETD1A, SETD1B, SETD7, SF3A1, SF3A2, SF3B1, SF3B2, SF3B4, SF3B5, SFSWAP, SGO1, SH2B1, SH2D3C, SH3RF3, SH3TC1, SHE, SHISA5, SHKBP1, SHLD2, SHLD3, SHMT2, SHOC2, SIGMAR1, SIK1, SIKE1, SIM2, SIMC1, SIN3A, SIN3B, SIRAL2, SKA3, SKI, SKIL, SKP2, SLC10A7, SLC11A2, SLC12A7, SLC12A9, SLC15A4, SLC16A10, SLC16A14, SLC16A3, SLC16A9, SLC19A2, SLC1A4, SLC25A10, SLC25A13, SLC25A24, SLC25A25, SLC25A27, SLC25A3, SLC25A32, SLC25A39, SLC27A4, SLC29A1, SLC2A1, SLC30A3, SLC30A7, SLC31A1, SLC35A4, SLC35C1, SLC35D2, SLC35D4, SLC35E3, SLC35F6, SLC37A3, SLC37A4, SLC38A2, SLC38A7, SLC39A9, SLC41A2, SLC41A3, SLC43A3, SLC44A2, SLC4A2, SLC4A5, SLC4A7, SLC52A3, SLC5A6, SLC60A1, SLC61A1, SLC66A1, SLC6A8, SLC6A9, SLC71A1, SLC7A1, SLC7A6, SLC9A1, SLC9A6, SLCO5A1, SLK, SMAD5, SMAD7, SMAGP, SMAP1, SMARCA4, SMARCAD1, SMARCB1, SMARCC1, SMARCD1, SMC1A, SMC4, SMCR8, SMG1, SMG7, SMG9, SMIM13, SMIM15, SMIM3, SMPDL3B, SMTN, SMUG1, SNAP23, SNRNP200, SNRPA, SNRPC, SNU13, SNX16, SNX19, SNX2, SNX24, SNX25, SNX30, SNX6, SOBP, SOCS1, SOCS3, SOCS5, SOCS7, SOD2, SON, SOX11, SOX18, SOX2, SOX4, SOX5, SP1, SP3, SP4, SPATA2, SPATS2, SPCS3, SPECC1, SPHK1, SPHK2, SPINDOC, SPINT1, SPRYD3, SPRYD4, SPTBN1, SPTBN2, SPTLC2, SPTY2D1, SRC, SRCAP, SREK1, SRF, SRGN, SRM, SRRD, SRRM2, SRSF1, SRSF10, SRSF11, SRSF2, SRSF9, SSH2, SSX2IP, ST3GAL6, STAMBP, STARD13, STARD4, STAT3, STC2, STIM2, STING1, STK24, STK25, STK4, STK40, STMP1, STOX2, STX3, SUB1, SUCO, SUPT4H1, SURF4, SUV39H2, SVIL, SYNCRIP, SYNJ2, SYNM, SYNPR, SYPL1, SYT16, SYT7, SYVN1, SZRD1, SZT2, TAB2, TAB3, TACC2, TACC3, TADA1, TAF5, TAF5L, TAF9B, TALDO1, TAOK1, TAP1, TAPBP, TARS1, TASOR, TBC1D12, TBC1D25, TBC1D9, TBK1, TBPL1, TCERG1, TCF20, TCF7L2, TCOF1, TEAD1, TEAD4, TEK, TENT2, TEPSIN, TERF2, TES, TET2, TET3, TEX2, TEX261, TFAP2A, TFIP11, TFPI, TFRC, TGFBR1, TGFBR2, TGFBR3, TGM2, TGOLN2, THAP2, THBS1, THBS2, THEM6, THG1L, THOC2, THOC5, THRA, TIA1, TIE1, TIMP4, TJP1, TK1, TLCD1, TLE1, TLN1, TLNRD1, TLR4, TM4SF1, TM7SF2, TMBIM6, TMED10, TMED4, TMED5, TMED7, TMEM101, TMEM106A, TMEM132B, TMEM138, TMEM165, TMEM167A, TMEM185B, TMEM201, TMEM243, TMEM267, TMEM38A, TMEM39A, TMEM60, TMEM63A, TMEM64, TMPO, TMPPE, TMPRSS2, TMTC3, TMX2, TNFAIP1, TNFRSF10B, TNFRSF11A, TNFSF10, TNFSF9, TNKS2, TNPO3, TNRC6A, TOB2, TOM1L2, TOMM20, TOP2A, TOR1A, TOR1AIP2, TP53, TP53BP1, TP53INP1, TPP1, TPP2, TPR, TPT1, TRAF7, TRAK1, TRAK2, TRAM2, TRANK1, TRAPPC1, TRAPPC10, TRIB1, TRIB3, TRIM25, TRIM27, TRIM28, TRIM3, TRIM32, TRIM35, TRIM41, TRIM5, TRIM65, TRIM71, TRIO, TRMT112, TRMT1L, TRRAP, TSC1, TSC22D1, TSC22D2, TSC22D3, TSC22D4, TSEN34, TSLIG3A, TSPAN14, TSPAN3, TSPYL1, TSPYL4, TSR1, TSSC4, TTC17, TTC22, TTI1, TTLL11, TTLL4, TTLL9, TTYH3, TUBB, TUBG1, TUBGCP3, TUSC2, TXNDC11, TYK2, U2SURP, UAP1, UBA6, UBAP2, UBAP2L, UBASH3B, UBE2D3, UBE2G2, UBE2I, UBE2J1, UBE2K, UBE2Q1, UBE2W, UBE3B, UBE3C, UBE4B, UBIAD1, UBN2, UBOX5, UBP1, UBQLN1, UBR1, UBR2, UBR3, UBXN8, UGCG, UHMK1, UHRF1, UHRF2, ULK3, UNG, UNK, UPP2, UQCR10, UQCRH, URB1, URM1, USO1, USP1, USP10, USP11, USP12, USP14, USP21, USP24, USP3, USP32, USP42, USP47, USP5, USP9X, UTP11, UTP14A, UTP15, UTP25, UTP4, UTRN, UTY, VAMP3, VAPA, VASH1, VAV2, VAV3, VCAM1, VCAN, VCF1, VCL, VCPIP1, VDR, VEZF1, VEZT, VGLL3, VGLL4, VPS13C, VPS25, VPS26C, VPS33A, VPS36, VPS37B, VPS4A, VPS53, VPS54, VRK1, VSNL1, WAC, WASF2, WASL, WBP11, WBP1L, WDR11, WDR13, WDR24, WDR37, WDR41, WDR43, WDR46, WDR48, WDR6, WDR81, WEE1, WIPI1, WIPI2, WNT9A, WSB1, WWP2, XK, XKR7, XPNPEP1, XPO1, XPO6, XPO7, XPOT, XPR1, XRCC1, XRN1, XYLT2, YAP1, YARS2, YIPF1, YIPF5, YLPM1, YME1L1, YOD1, YTHDC2, YTHDF1, YTHDF3, YWHAE, YWHAG, YWHAH, YWHAZ, YY1, ZBED4, ZBED6, ZBTB10, ZBTB26, ZBTB32, ZBTB34, ZBTB37, ZBTB39, ZBTB41, ZBTB44, ZBTB5, ZBTB7B, ZC3H18, ZC3HAV1, ZCCHC10, ZCCHC14, ZCCHC2, ZCCHC3, ZCCHC9, ZDHHC12, ZDHHC23, ZDHHC3, ZDHHC6, ZFHX2, ZFHX3, ZFHX4, ZFP36, ZFP36L1, ZFP36L2, ZFP92, ZFR, ZFYVE26, ZHX1-C8orf76, ZMYM3, ZMYND8, ZNF107, ZNF12, ZNF121, ZNF124, ZNF141, ZNF142, ZNF146, ZNF17, ZNF195, ZNF200, ZNF217, ZNF24, ZNF25, ZNF256, ZNF260, ZNF264, ZNF267, ZNF280B, ZNF281, ZNF317, ZNF33A, ZNF343, ZNF384, ZNF385A, ZNF414, ZNF443, ZNF449, ZNF451, ZNF473, ZNF510, ZNF511, ZNF512B, ZNF516, ZNF532, ZNF543, ZNF551, ZNF555, ZNF562, ZNF566, ZNF567, ZNF57, ZNF585A, ZNF585B, ZNF587, ZNF589, ZNF598, ZNF609, ZNF622, ZNF623, ZNF629, ZNF644, ZNF678, ZNF689, ZNF691, ZNF695, ZNF710, ZNF74, ZNF746, ZNF768, ZNF780A, ZNF792, ZNF805, ZNF852, ZNRF3, ZSCAN22, ZSCAN9, ZSWIM4, ZSWIM6, ZSWIM8
Column: oncotarget-08-96154-s004.xls-Targets-HG-IEN_vs_LG-IEN-Unnamed_9; oncotarget-08-96154-s004.xls-Targets-HG-IEN_vs_NM-Unnamed_24; oncotarget-08-96154-s004.xls-Targets-LG-IEN_vs_NM-Target_genes_for_miRNAs_differentially_expressed_between_LG-IEN_and_normal_mucosa
Caption: were related to ‘microRNAs in cancer’, ‘proteoglycans in cancer’, ‘hepatitis B’ and ‘cell cycle’ (**Supplementary Table 4**)

Paper: PMC5707088 (part 4 of 17)
